Paper: PMC8078730 (part 2 of 2)
Gene lists read by software from the paper's tables and supplementary files (Rummagene). Names were converted to human gene symbols, whatever the organism studied; row order is not kept.

Column: NIHMS1693706-supplement-2.xlsx-LUC7L3_Co-IP_Mass_Spectrometry-SYMBOL
Caption: wild-type (WT) control in both replicates for LUC7L, LUC7L2, and LUC7L3, respectively (Figure 1D; **Table S1**)
Genes (1269): SMU1 CWC15 FTSJ3 XAB2 TLL1 LUC7L2 ZNF622 NUP160 RFC5 NOL10 CHD2 ACTA1 SLC5A7 SCAMP3 HEATR1 RPS11 MRPS5 H3-5 IPO5 ELL ABCE1 HAX1 WDR12 MAD1L1 IMP4 EIF3D KRI1 GPATCH1 ERH DDX27 ARHGEF2 MYL4 SLC25A4 GTPBP2 NDUFB5 NUP153 BAZ1A NSUN5 SLC25A6 OGT RRP1 DDX39A STAG2 PRKACA ANAPC1 RAI1 AURKB KPNA1 TRA2A PHB1 H2AC6 RRP15 ZC3H13 IMMT H2BC11 ADNP RPL23 LIG3 ZMYM1 DCAF1 MYO18A RPS27 CCDC71L H1-4 NUP155 CHD4 CSNK2A2 ARHGAP35 SRSF9 EHMT2 DNAJC11 GCN1 RPL27 HBZ UQCRC1 RPL27A CSNK2B EPRS1 HNRNPA1 ARF4 RRS1 ATP5PB THAP11 TMPO RAP1B BAG2 PCMT1 ISY1 RPL6 SON CSNK2A1 MYO19 SNRPB MYO9B CCT3 SRP14 YTHDC1 NONO MRPL3 H1-5 TAF4 CDC37 MSH6 AFG3L2 HNRNPK EIF3I KHDRBS1 MBD2 NUP98 GSTO1 SMARCD2 NDUFS1 DDX24 PLRG1 MRPL4 ATP5MF SACK1A RPL17 RPL4 RSL1D1 DDX41 LBR H2BC14 PPIA CCT2 GATAD2A BAZ1B WDR43 PRSS3 TARDBP TECR LIMA1 ATAD2 ATRX PAF1 TRIM21 RPP30 UTP4 RBM15 TSR1 TUBA1B KMT5C TMEM33 RBM10 RPL23A PABPC1 RBM34 MYL12B KBTBD3 DIMT1 PARP1 SNRPD1 POLR2C NDUFS8 VCP NDUFA10 AATF SF3B6 ZBTB33 SUV39H1 TUBB3 MTREX NCBP1 SURF4 SRSF7 RPL35 NUCLEOLIN NUP88 ALYREF GTF2I BLM KRT19 LEMD2 DHX8 SMARCC2 KIF20A NT5DC3 CTNNBL1 PELP1 IGF2BP1 GPATCH4 RPLP1 HNRNPH2 ZMYM3 SSR1 PRPF19 H1-3 NUP205 NOP58 HDGFL2 LYN EIF4A1 MRPS15 TFCP2 EXOSC10 AFF4 MRPL9 DPY30 CRNKL1 SLC25A21 POLRMT CTCF TRIP13 KAT7 UTP6 NAT10 RPL32 EIF3F DDX56 SUPT6H SF3B5 FASN VDAC3 MRPL18 DLAT FBL RPS8 SMC1A INTS4 MPHOSPH10 COPA PAXBP1 KRT10 NOP56 SNW1 CSDE1 RAN RBBP6 SCAF1 MRPL23 YLPM1 MAGOHB KMT2A PWP1 CTDSPL2 RPSA CHD3 KRT9 PES1 CHAMP1 CLTC RPS7 ZNF326 TIMELESS ILF2 AP2M1 ECSIT SEC63 CCAR1 TBL3 KDM6B NKRF DYNC1H1 SAFB2 HNRNPCL4 NCBP3 MTCH2 ZNF512 CPSF1 UBA52 SAP18 MRPL11 CCT8 MRPS34 TRA2B SRSF6 RPS19 TUBB4B RIOK2 FYTTD1 WBP11 PHF14 AHCTF1 YEATS4 UTP15 SFXN1 SMPD4 YIF1B DHX9 NKAP MDN1 NDUFA5 SERPINH1 RNF2 TFAM NDUFS3 ERAL1 PCGF6 XPC ZC3HC1 SRRT TIMM44 PPIL2 C1orf35 BABAM2 ACADM BRMS1 WDR18 SMARCC1 RAB5C YWHAG SLTM EXOSC3 RPL29 EEF1D DDX5 LARP1 SNRPE ATAD3A H2BC5 MOV10 MRPL2 NKTR CPSF3 CLK2 MRPS22 PPHLN1 SUN1 PDHA1 IKZF1 PSMC6 NOP10 RPS26 KLHL40 ZNF638 PSMA6 GATAD2B CDC45 UHRF1 ADIPOR2 PCBP2 ZCCHC10 HSP90AB1 SPEN FLOT2 WDR3 FLOT1 NOM1 COPB2 ZFC3H1 DDX50 TBL1XR1 ANKRD11 NUP62 AHNAK MDC1 RMDN3 CDK11A USP39 HNRNPCL1 DDX6 HSPD1 YME1L1 DDOST SPTBN1 DHX38 AGK DDX52 HNRNPL SF3B3 RBBP4 MRPL10 PRP4K IWS1 SAMM50 CORO2A MRPS31 RANGAP1 WDR55 MTIF2 PPM1F H2BC13 ASH2L MTX2 CD2BP2 ZFR MYO1C EPS15 KDM1A NCAPG RFC1 COPG2 PHKG2 MRPL45 NUP133 RRP8 NSA2 ANKRD12 MRPL37 EFTUD2 RBM14 ATP5MG RPS9 EXOSC9 MRPS23 H1-6 FIP1L1 ATP5PO SEC61A1 RAD23B APOBEC3C PTCD3 ALG3 RPS14 ZW10 GTF3C4 USP10 SRRM1 GTF2F1 ERLIN2 FARSA CCT4 FASTKD4 NIPBL POP1 PDCD7 HSPA9 PRPF40A H2BC17 EIF2B5 NDUFB10 PGAM5 CCT5 TFIP11 CTPS1 THOC7 SART3 RPL18A TAF6 RACK1 RALY RPAP1 SNRPN DDX3X DDX51 PSMC3 PCK2 SMARCD1 CDC73 TUBAL3 MYH9 AP3B1 PRPF38B CUL4A CPSF2 CHCHD3 RPL7L1 HNRNPC C16orf54 PRAME SNRPD2 UBR5 GTPBP4 NUDT21 DDX46 RHOT2 ZNF428 GEMIN4 YWHAQ ESCO2 TRAM1 EED DDX1 RNPC3 MRPL28 SLX9 SLC16A1 ZNF165 ARAF HNRNPR PAK1IP1 TIMM29 CDC5L DAP3 CENPC RO60 PDS5A SPCS2 SMARCA1 NOB1 SF3A1 FCF1 COPG1 TUBB2B RCL1 ATP5F1B STOML2 DHX33 ACTG1 EEF1G RMND1 EEF1A1 UTP14A ATAD2B DRC11 U2SURP SKIC8 TRIM26 CBX5 ANKRD28 FLNC HNRNPUL2 PPP1R9B KLHL24 SUV39H2 PPIG CCDC86 BPTF RPL15 PPAN SNRNP200 TMOD3 SPOUT1 HACD3 H1-2 MFAP1 MRPL39 ZNF518B MCM3AP MYL6 EIF3E BOP1 SMC3 VIM OSBPL8 LMNB2 PRPF8 RPS12 GINS1 TOP2A PBRM1 BANF1 SF3B4 DDX54 RBM6 SUPT16H RUVBL2 NDUFS2 SRRM2 NSD2 SENP3 KIF2C ATP5F1C TCP1 PML ZC3H11A KDM5B DHX15 ZNF451 RRP1B CLK3 DNAJC9 NDUFA9 WDR5 CCT7 THOC5 NUP54 PARP2 TUFM POLR1C THOC2 ABCD3 GTF3C2 NVL INCENP DBN1 WTAP DDX39B EPB41 WDR82 H2AC20 RPS15A CPSF7 RRP9 TIMM23 WDR75 CNOT1 XRN2 INTS12 CAPN2 MCM2 SF3B2 SRSF8 CWC22 POLR2G EMD SLC25A10 UPF1 LRPPRC C11orf98 SNRNP70 DDB1 PHF19 TNC CEBPZ NOP53 HDAC2 MCM4 YWHAZ PNN SLC39A7 HNRNPH3 HNRNPD MTF2 HSPA5 MCM6 SIN3A METTL5 CBX3 MRPS18A ARIH1 NOL9 PPP1CA GNL2 NOL8 CIZ1 PFKP CPSF4 ZC3H18 RPL12 SPTY2D1 YBX1 DPM1 PPP1CB ZNF106 ANP32B EHMT1 MRPS35 GOLGA2 RBMXL1 TBL2 TRIM28 EXOSC4 DDX21 EIF3K HBG2 MRPS16 MTA2 KDM2A RAD18 RBMX2 NBAS BTK KIF5C SYF2 SAP30BP MRPS9 FASTKD3 KRT14 ENO1 ERCC2 ROS1 EEF2 RPS20 LONP1 TASOR2 DDX17 RPS13 REPIN1 KRT5 BAZ2A BRPF1 RPL13A TUBA4A EIF5B MAPK1 BUD13 MATR3 INTS1 BYSL YY1 FLNA NOL11 EZH2 SMCHD1 MRPS2 SNRNP35 TOMM22 CHD1 CCAR2 KIF18B ANP32E CAD NDUFB4 POLR2D SYMPK ZMYM4 HNRNPA2B1 GNL3 SRSF2 NUP188 GPATCH8 MGA ASCC3 MRE11 PRMT5 PRORP ESS2 DNTTIP2 RPLP2 ZC3HAV1 AKAP1 PRPF38A INTS7 KAT6A ARID1A CHERP ELAVL1 SLC3A2 ARID4B SRSF11 RBM25 LTV1 UTP3 MRPL15 AKAP8L SUDS3 PUM3 TASOR RFC3 POLR2A XRCC5 SP100 CAPZB ACTL6A MTPAP ZNF22 RBM5 XPO1 VDAC1 H2BC18 RPS23 RPL24 MAK16 PSMD2 ACTB MAGEB2 SPC24 SNRPG SLC2A1 CENPB STAU2 NUP107 DDX10 HNRNPU HTATSF1 TP53BP1 MGST3 POLR1B POLR2H POGZ ADAR HSPA8 PDHB RPS2 PCID2 SF3B1 RRP7A DHX37 RPL35A MACROH2A1 CBX2 TRIM27 MRPS18B AKAP9 MRPL20 TAF1 NOC2L GSTP1 DMAP1 PCM1 HNRNPA0 MRPL13 MCM3 HNRNPA3 TOP2B IPO4 WDR33 NOC4L HMG20A PRPF6 ZNF320 KRT84 TAF15 RIF1 RPL26 RPS16 RPS5 FUS SET PHIP LOC102724594 NPAT MTA1 SETD2 PHRF1 HSP90B1 IPO7 BMP2K XRCC6 APOBEC3B NPM3 SLC25A1 THOC1 CLPX NOP16 MRPL43 NDUFAF4 BCAS2 XRCC1 H1-10 EPAS1 ABT1 ASF1A RPS4X SLC25A3 C1QBP BCR POLR2B LYAR RPS18 GANAB SGO1 OAT IMP3 NIP7 AQR MTCH1 H2AC1 ACIN1 CDCA8 CDC40 UBR4 THOC6 NOP9 IMPDH2 DNAJA1 ZMYND8 CCDC59 FANCI GTF3C5 DKC1 ZNF280C RAB27A IARS1 RARS1 UBAC2 PLK1 UQCRC2 RBMX RPL3 TRRAP GTF2H1 MRPS10 GADD45GIP1 SAFB KPNA2 RAB5A HP1BP3 SLC25A24 TPRN PABPN1 RPF1 SUB1 CDCA2 RPL10 RSF1 NSUN2 EIF3G RBBP7 MEAF6 RBM28 PSMD3 KPNA4 KIF22 RMP64 SLU7 ZNF592 AVL9 HNRNPUL1 RBM12B DDX47 CCNQ NR2F1 DEK KPNB1 LLPH RBM17 SDHA RAE1 MYORG AEBP2 CHTOP NPM1 ATP10A PNO1 RPL14 RPS15 SFPQ ESYT1 RAD21 VARS1 IGF2BP3 DDX28 NUF2 KRT18 TOR1AIP1 TMEM165 SEC22B HNRNPA1L2 RPL21 RTF1 DARS1 MAGEC1 LMNB1 RPL5 CALU CCNL1 SUGP2 EIF3A BIRC5 NOL6 PDS5B ZC3H4 BCCIP SPTA1 PSMC2 RPS17 IK RPL36 YTHDF2 KPNA6 PRDX1 LMNA MRPL41 MRPS26 TUBA1C G3BP2 GRWD1 NHP2 CYC1 H2AZ1 EIF6 THRAP3 LSG1 DDX20 ELOVL1 MCM7 RPL7 ALDH18A1 SURF6 NDUFV2 XPR1 PHGDH TIMM23B RNPS1 SLC25A22 CCNL2 RCOR1 PPIL1 ORC5 BRPF3 UBP1 CLSPN RANBP2 HSP90AA1 IPO9 NOC3L MAPKAPK2 WDR76 MBD3 RPS24 AGL LDHA EWSR1 MSH2 H2BC15 RBM19 CDC23 SNRNP40 KIF14 CXXC1 H2BC1 MRPL38 COMT MRPL58 AKAP8 MCM5 CBX1 GAPDH MRPL47 SDAD1 GTF2H4 NOP2 POLR2E SMC4 RCC1 NUMA1 GTF3C3 AIFM1 RBM22 SAGE1 FAF2 DHX30 DOCK8 RPL18 EIF3M TOR4A ZNF768 UBXN1 PTBP1 NOL7 PTPN1 NOSTRIN UTP20 STT3A EP400 NOLC1 RIOX1 BRWD1 RLF GRN TCOF1 KEAP1 MRPL24 HCFC1 CTTN BMS1 MRPL19 MAD2L1 COIL ABCB7 TJP2 RRAS2 HNRNPM RBBP5 CBX8 EIF3CL RPS6 SDHB ADNP2 PNISR FANCD2 BCLAF1 NAP1L1 DCAF13 ACAD9 GPANK1 HNRNPH1 PKP3 MYH10 LRIF1 ATP2A2 KRT8 TOE1 ZNF800 UTP18 PTCHD1 CAPRIN1 H2AX PPIL4 NGDN H3-4 MBOAT7 RPL9 LUC7L3 SRCAP POLD3 SNU13 CSE1L EIF4A3 UTP11 SNRPD3 AAAS WDR36 COQ6 AGPAT5 MYO1D KPNA3 KRT1 CTR9 SLC25A13 PRKDC DHX16 LEO1 TRIM41 TUBB RTCB HDAC1 NUP210 SRSF10 RPLP0 HNRNPF H2AC21 POLDIP3 NIFK ZNF687 OSBPL3 DHCR7 ORC1 SSRP1 PHB2 ZFP91 HIRA MYBBP1A WDR74 EIF3B MRPL16 CHAF1B PRPF4 RPL19 H1-1 POP4 MRPL22 HNRNPDL CCDC47 KRTCAP2 SETD1A NUP35 RPF2 SF3A3 HNRNPCL2 ACTN4 NCOA5 EBNA1BP2 RPL31 RPS3A YTHDF1 CLASRP RPN1 RFC4 SRSF1 MLLT1 EXPH5 NOP14 VIRMA PCNA RRP12 CDK3 SRSF4 ZRSR2 GADL1 VPS72 TPR KHSRP URB1 LAS1L MRPL44 RPL11 HSPB1 SLC25A11 NUP85 PCBP1 ACTR6 SLC25A5 LARS1 ATAD3B MRPS27 ATP5F1A SSR4 ATP1A1 PRPF3 RPL13 BRIX1 TUBB2A CDK1 URB2 CAND1 VDAC2 POLD1 ABCB10 KRT76 FXR1 GHITM H2AC25 XPO5 NUP93 PPP1CC SLC1A5 DHX35 RPL7A CLIC1 HNRNPLL MTA3 RPL8 SSX1 BRD2 CCDC9 ATP6V1A TUBB6 USP7 SRSF5 RPL22 ACTR3 MRPL49 MRTO4 CBLL1 EIF3H H2BC3 MRPS7 GTF3C1 CCDC146 GAR1 RCC2 PPP2R1A SLC25A12 SUPT5H RSL24D1 RBM39 EIF3L ZRANB2 USP42 CDK5RAP3 CMAS SUZ12 ELOVL5 JADE1 SMARCA4 KDM5A DDX31 SMARCA5 KRR1 UQCRFS1 CCDC8 KRT2 RPN2 ANAPC7 CPSF6 TRAP1 PSMD5 CACTIN PDCD11 HIGD1A MRPS30 MKI67 ESF1 ZCCHC8 COPB1 DDX23 SART1 TCF20 ZC3H14 WT1 DDX18 RPS27A MORC3 SRSF3 GPALPP1 RPL30 U2AF2 PRPF31 HSPA1A UTP25 CHD8 RPL10A FUBP3 POLR1A ARID2 NDUFA13 GNA13 TTF1 RUVBL1 CFAP20 CAPZA1 FAR1 RPS3 HTT ZNF318 INTS11
